Gene lists read by software from the paper's tables and supplementary files (Rummagene). Names were converted to human gene symbols, whatever the organism studied; row order is not kept.

Genes (8): CD8A, CD44, PTPRC, SELL, ITGAE, CD4, CD19, CD69
Column: jci-135-188342-s225.pdf-0-Target

Genes (12): CALCA, IL6, IL3, IL2, IL9, IL13, IL4, IL10, IL17A, CCL5, IL5, CCL2
Column: jci-135-188342-s226.xlsx-SFig2L_WT_FF_v_FFS_23plex_trans-WT_F_F; jci-135-188342-s226.xlsx-SFig2L_WT_FF_v_FFS_23plex_trans-WT_F_F_S; jci-135-188342-s226.xlsx-SFig2L_uMT_FF_vFFS_23plex_trans-uMT_F_F; jci-135-188342-s226.xlsx-SFig2L_uMT_FF_vFFS_23plex_trans-Unnamed_14

Genes (10): FASLG, CD244, ID3, IL2, CXCR6, TBX21, CTLA4, LAG3, PRDM1, RBPJ
Column: jci-135-188342-s226.xlsx-Fig3C_RNAseq_uMT_v_WT_TPM_heatm-external_gene_x

Genes (10): TLR2, CXCL3, LCN2, CXCL2, CCL2, CCL3, IL18, IL17A, TLR4, NLRP3
Column: jci-135-188342-s226.xlsx-SFig7D_TPM_RNAseq_WTFF_v_FFS-external_gene_x

Paper: PMC12352901
